Paper: PMC5872397 (part 2 of 7)
Source: Rummagene, which extracts columns of genes from supplementary tables. Genes are given as human symbols even where the study used another organism, and not in the table's order.

Column: 13059_2018_1420_MOESM1_ESM.xlsx-Table_S5-Unnamed_12
Caption: tissue was transplanted into mice as described previously to create patient derived xenografts (PDX) [**1**]  Tables S1-S21. (XLSX 1010 kb)
Genes (385): ABCC1, ABHD2, ABT1, ACTMAP, ADARB1, ADCY1, AFF3, AHCYL2, AK2, AK7, AKIRIN1, ALDOA, ALX4, AMACR, ANAPC15, ANGEL1, ANKRD13A, ANKRD54, ANKS1A, ANO4, ARHGAP31, ARHGAP5, ARID4A, ARNT2, ARSD, ATCAY, ATP10B, ATP2B2, ATP6V1F, ATXN1L, ATXN7L1, B3GAT3, B3GNT7, BAIAP3, BHLHE22, BHMT2, BICDL1, BLTP3A, BZW1, C15orf62, C1QTNF3, C4orf33, CA4, CACNA1E, CACNA1S, CALR, CAVIN2, CBL, CBX7, CCR9, CDC14A, CDC50B, CDK6, CELF6, CEP112, CHD2, CHST11, CIITA, CLDN18, CLIC5, CLIP1, CLTCL1, CNNM3, CNTN5, COX11, CPSF7, CYGB, DCAF5, DDN, DDX18, DDX53, DIP2B, DMTN, DNAI2, DPH3, DPM2, DRAP1, DRP2, EFCAB14, ELAVL1, EMP2, EMX1, ENTREP2, EPHA5, EPSTI1, ERG28, ERGIC1, ETV3L, EYA4, FAIM2, FAM151A, FAM169A, FANCI, FAT3, FBXO33, FBXO46, FEZF2, FNDC5, FOXP1, FRMD8, FURIN, GAK, GAS7, GATAD2B, GCOM1, GDE1, GK5, GLYCTK, GM2A, GMEB1, GPATCH8, GPT2, GRAMD1B, GRIP2, GSE1, GTF2A1, GUCA1B, HBS1L, HEATR5B, HES6, HHLA2, HID1, HLCS, HOXD13, HOXD3, HSD11B2, HSPB6, IFFO2, IL17RD, IL33R, IL5, ILDR2, IMPDH1, ING3, INSR, IQGAP3, ISY1-RAB43, ITPK1, KANSL1L, KCNH1, KCNJ10, KCNQ4, KCNQ5, KCTD12, KCTD5, KDM5A, KIAA0040, KIAA1755, KIF1C, KIF27, KIF3B, KLC4, KLF6, KLHDC7A, KLHL18, KLHL21, KLRF1, KRT80, LACC1, LARP1, LIG3, LILRA1, LPAR5, LSM14A, LYPD8, MAP3K14, MAP7, MAP9, MAPT, MASP1, MEA1, MEDAG, MEOX2, METTL13, MFAP3, MGAT5B, MICALL1, MLEC, MOB3C, MRTFB, MSI2, MTCP1, MTFR1L, MTURN, MYRF, MZT1, N4BP2L1, NCOA3, NECAP1, NFATC4, NIPAL3, NIPBL, NOL11, NOVA1, NOX4, NPR3, NRCAM, NYX, OPRK1, OSCAR, OSMR, OSTM1, P2RY4, PADI2, PANX2, PARD3B, PBX1, PBXIP1, PCDH18, PEX2, PEX26, PFKFB2, PHC2, PHF12, PHF19, PHKG2, PI15, PI4K2A, PIM3, PLA2G6, PLEKHM3, PM20D1, PML, PNKD, POFUT2, POLR1B, POLR2M, POMGNT1, POMT2, PPFIA1, PPP2R5A, PPP3CB, PPT2, PRAMEF1, PRAMEF13, PRAMEF18, PRAMEF19, PRAMEF2, PRND, PRORP, PRR14L, PRR3, PRR5L, PSMB11, PSMD10, PSMD8, PTGER4, PTP4A2, PTPN20, PTRH1, RAB22A, RAB43, RAB7B, RACGAP1, RAD50, RASL12, RASSF2, RBL2, RBPJL, RBPMS2, RERE, RFWD3, RHOBTB2, RIMS3, RNF20, RNF41, RNGTT, RRM2B, RRP8, S100A16, SAP30L, SARM1, SCARA5, SDC3, SESN2, SF1, SFRP5, SFXN5, SGPL1, SH3BP2, SHLD2, SIDT2, SIGLEC1, SIRAL2, SIRPA, SLC10A3, SLC13A2, SLC1A7, SLC25A28, SLC35D1, SLC35F1, SLC46A3, SLC6A8, SLC6A9, SLC9A9, SLF2, SMAD3, SMIM24, SMURF1, SNN, SNPH, SNRNP27, SNURF, SOCS4, SON, SORCS2, SOX13, SPATA22, SPATA31H1, SPATS2, SPOUT1, SRPX2, STMN4, STPG4, STRA6, SUGP2, SULT1E1, SUPT16H, SURF6, SUV39H1, SUV39H2, SYN3, SYNPO2L, SYT1, TAGAP, TBC1D28, TBKBP1, TEF, TESMIN, TGFA, TIMCC, TLL1, TMEM106A, TMEM161B, TMEM179, TMEM184B, TMEM215, TMIE, TMX2, TNS3, TOM1L2, TOX3, TP73, TPT1, TRABD2B, TRDN, TRIB3, TRIM40, TRIM66, TRIM67, TRMT61A, TSPAN18, TSPAN6, TTC28, TTC9, UBAC2, UBE2V1, UBN1, UBTD2, UBXN7, USP30, USP36, VAMP2, VWA3B, WAPL, WASL, WDR44, WFDC6, WNT4, ZBTB40, ZDHHC22, ZER1, ZFHX3, ZFP30, ZNF382, ZNF398, ZNF416, ZNF488, ZNF512B, ZNF526, ZNF582, ZNF592, ZNF691, ZNF713, ZNRF2

Column: 13059_2018_1420_MOESM1_ESM.xlsx-Table_S5-Unnamed_13
Caption: tissue was transplanted into mice as described previously to create patient derived xenografts (PDX) [**1**]  Tables S1-S21. (XLSX 1010 kb)
Genes (37): ACVR1B, AIFM3, ALDH5A1, CORO2B, DENND6A, DHX58, ELFN2, FGFRL1, GALR2, GGNBP2, GPD1L, IGF2, ISCU, KCMF1, KIF5A, KMT2D, MDGA1, MPEG1, NR1D2, NSD2, PCYT1B, PDZD4, POU2AF1, PROK1, RRP1B, SCARA3, SERTM1, SH3BGRL, SHISAL2B, SIN3A, SLC16A14, SLC35G1, TTC13, VAMP4, VAMP7, WLS, ZNF462

Column: 13059_2018_1420_MOESM1_ESM.xlsx-Table_S5-Unnamed_14
Caption: tissue was transplanted into mice as described previously to create patient derived xenografts (PDX) [**1**]  Tables S1-S21. (XLSX 1010 kb)
Genes (872): AAR2, ABCA6, ABHD10, ABLIM1, ACACA, ACE2, ADAMTS4, ADCY2, ADGRL1, ADH6, ADRA2B, ADRB2, AFAP1L2, AFF4, AGA, AGL, AGO1, AGTR2, AHCYL1, AHCYL2, AIFM2, AKAIN1, AKAP12, ALDH1A3, ALDH5A1, AMER1, AMOT, AMOTL2, ANK2, ANKRD13C, ANKRD34C, ANO6, ANTXR1, AOX1, AP1AR, AP1G1, AP3M2, APC, APEX2, API5, APLNR, AR, ARAF, ARF3, ARFGAP3, ARFGEF2, ARFRP1, ARHGAP19, ARHGAP29, ARHGAP31, ARHGEF12, ARHGEF35, ARHGEF4, ARID1B, ARID4A, ARL15, ARL17A, ARL3, ARL4C, ARL8A, ARMCX1, ARPP21, ASB1, ASF1B, ASTN1, ATE1, ATF7, ATF7IP, ATMIN, ATP11B, ATP13A4, ATP1B2, ATP2B4, ATP8A1, ATRAID, ATRX, BACH2, BAHD1, BAP1, BAZ1A, BBOF1, BCL2L13, BCL6B, BCL7A, BCLAF1, BEND4, BEST3, BMPR2, BOD1L2, BPGM, BPNT2, BSN, BTBD7, BTD, BTF3L4, BTN1A1, BTRC, BUB3, C11orf87, C17orf67, C1D, C1R, C1S, C1orf115, C1orf162, C1orf198, C20orf203, C21orf58, C3orf52, C4orf33, C5orf47, CACNA1E, CADM3, CAMK1D, CAMK2A, CAMKK2, CAMLG, CAP1, CAP2, CAPRIN1, CASR, CAST, CATSPERE, CBFB, CBL, CBLL1, CBLN4, CBX3, CBX4, CBX7, CCDC170, CCDC190, CCDC80, CCL2, CCL22, CCN5, CCND2, CCNY, CCP110, CCSER1, CD2BP2, CD302, CDC73, CDH12, CDH17, CDIN1, CDK12, CDK5R2, CDK9, CEMIP2, CEP135, CEP350, CERK, CFL1, CHAD, CHIC1, CILP, CLCN4, CLDN4, CLDND1, CLEC12B, CLEC16A, CLEC5A, CLEC6A, CLOCK, CMPK1, CMTM4, CMTR2, CNIH4, CNNM4, CNR1, COL3A1, COL5A1, COL8A1, COMMD9, COPS7A, COX10, CRACD, CRB1, CREB3L2, CREBRF, CSNK1G3, CTBS, CTDSP2, CTNNA1, CTNNA2, CTNND2, CTTNBP2, CUL4A, CUX1, CYB561, CYB561A3, CYBB, CYP4V2, CYRIB, DAAM2, DACH1, DCAF12, DCAF7, DCX, DDO, DDX17, DDX3X, DDX52, DEFB129, DENND11, DEPDC4, DGKB, DHTKD1, DIXDC1, DKK1, DLG2, DMD, DNAJC27, DNM3, DOCK5, DPP8, DR1, DSC3, DTX4, DYRK2, DZIP1L, EEA1, EFR3B, EGFLAM, EGLN3, EGR4, EIF4EBP2, ELFN1, ELMO2, EMC1, EME1, EML4, ENPEP, ENTPD5, ENY2, EPB41L1, EPB41L4A, EPCIP, EPHA5, EPM2AIP1, EPS15, ERCC1, ERCC4, ERGIC1, ESRP1, ESRRG, ESYT3, ETV6, EXPH5, EYA3, F9, FAABTP, FAF2, FAM110A, FAM114A2, FAM120B, FAM13C, FAM20B, FAM222B, FAM43A, FAT3, FBXL20, FBXO45, FBXO5, FGF9, FKBP10, FKBP1A, FLI1, FNDC5, FNDC9, FOXP1, FSD1L, FTO, FYCO1, FZD3, FZD4, GAB3, GABRB1, GABRG1, GALNT10, GALNT13, GALNT16, GALR1, GANAB, GAP43, GATA4, GATM, GBF1, GCFC2, GDPD1, GFRA1, GFRAL, GINS3, GLDC, GLIPR1, GLRX, GMNC, GNAI3, GNAQ, GNB4, GPD1L, GPLD1, GPR107, GPX1, GRIN3A, GSE1, GSG1, GTF2A1, GTF3C4, GUF1, GXYLT1, HACD3, HAPLN4, HAUS1, HAUS6, HDAC3, HDGFL3, HERC3, HGSNAT, HHAT, HIF3A, HINFP, HIP1, HLA-DRA, HMBOX1, HNRNPK, HNRNPR, HOXB2, HOXC5, HVCN1, IFNL1, IGF1, IGF1R, IGF2BP2, IKBKB, IL13RA1, IL23R, ILDR2, ILRUN, IMPACT, INO80D, INSR, IRAG1, IRAG2, IREB2, IRF6, IRF9, IRS2, ITCH, ITGB8, ITM2B, JADE2, JAM3, JMY, KATNIP, KBTBD11, KCNA1, KCNH1, KCNJ10, KCNJ15, KCNJ16, KDM2A, KDM2B, KDM3B, KDM5A, KDM5C, KIAA0232, KIF16B, KIF3A, KIF5B, KLF8, KLHL18, KLHL23, KLHL31, KMT2D, KPNA1, KPNA3, KPNA6, KRAS, KRIT1, KRT33B, KRT40, KRT74, KTI12, LAMC1, LAMC3, LASP1, LATS1, LCE2B, LEMD2, LIMD1, LINGO4, LIX1L, LMAN1, LMBRD1, LMBRD2, LMCD1, LOC102723655, LOC102723713, LPCAT2, LPP, LRATD2, LRRC27, LRRC32, LRRC8C, LRRTM4, LUC7L2, LY75-CD302, MACO1, MACROD2, MALT1, MAN1C1, MANBAL, MANEAL, MAOA, MAP3K9, MAP4K4, MAPK10, MAPK8, MARCKS, MARF1, MAT1A, MBD6, MDFIC, MED1, MED12, MED24, MEP1A, MEPCE, MFAP3, MFN1, MICAL3, MIEF1, MIER1, MIER3, MKRN2, MLEC, MLF2, MMACHC, MMP16, MN1, MRPL17, MTA3, MTMR10, MYADM, MYH15, MYH9, MYO1E, N4BP1, NAPEPLD, NAV3, NCBP3, NCOA5, NCOR1, NCSTN, NDNF, NDRG4, NEBL, NEDD4L, NEUROD6, NHLH2, NID1, NKIRAS2, NLGN4Y, NMNAT2, NOTCH2, NOXO1, NPLOC4, NR2C2, NR2F2, NR3C2, NR6A1, NRCAM, NRSN2, NSD2, NTRK2, NUP98, NUS1, NWD1, NXF2, NXF2B, OGA, OR2L13, OR4N4, ORC5, OSBPL3, OSBPL6, OSBPL9, OSMR, OTOF, OTOR, OTUD7B, OVOL1, OXCT1, P2RY10, PAFAH1B1, PAFAH1B2, PAG1, PAK2, PALM2AKAP2, PANK3, PARP11, PBX2, PCED1B, PCMTD1, PDCL3, PDE10A, PDE12, PDE1A, PDE1C, PDE4D, PDIK1L, PDPR, PDX1, PDYN, PECAM1, PEX11B, PEX19, PGM5, PHC3, PHF20L1, PHIP, PHTF2, PI15, PI4K2A, PIK3CG, PIKFYVE, PIP4K2A, PIP4K2C, PIP5K1A, PKD1L2, PLEKHA3, PLEKHA6, PLPPR5, PM20D2, PNP, PODXL, POGK, POGLUT1, POLQ, POU2AF1, POU2F1, POU3F2, POU4F1, PPM1A, PPP1R3B, PPP1R3E, PPP2R1B, PRDM1, PRDM15, PRDM4, PRDM6, PRELP, PRICKLE2, PRKACA, PRKCA, PRKCD, PRLR, PRPF38B, PRRC1, PRRC2B, PRTFDC1, PSD2, PSD3, PSMC3IP, PSMD11, PSME3, PTGFRN, PTPN14, PTPN4, PUM2, PURG, PWWP2B, PXK, QRSL1, RAB18, RAB1B, RAB31, RABGAP1L, RABL2A, RABL2B, RABL3, RABL6, RALA, RALGPS2, RANBP1, RANBP10, RAP1GAP2, RAP2A, RARB, RASAL2, RASL11B, RBBP4, RBBP9, RBM14, RBM20, RBM27, RBM4, RC3H1, RCBTB2, RCC1, REEP1, REST, REV3L, RFTN2, RFX3, RFX7, RGS9BP, RHBDD1, RHOQ, RING1, RLIM, RNASEL, RNF128, RNF168, RNF169, RNF182, RNF212, RNF212B, RNLS, RNMT, RO60, RPGRIP1L, RPL27A, RRN3, RTF1, RUBCN, RUFY2, RUFY3, RUMY1, RUMY2, RUMY3, RUMY4, S100PBP, SAMD9, SC5D, SCD, SCN3B, SDC1, SDE2, SEC16B, SEC22C, SEC63, SERINC3, SERINC5, SESN3, SETD4, SETD7, SFRP1, SFT2D2, SFTPA1, SGIP1, SGPL1, SHISA6, SHLD1, SHROOM4, SIDT1, SIK1, SKA2, SLC16A1, SLC16A2, SLC18A1, SLC19A3, SLC22A23, SLC26A1, SLC2A4, SLC30A7, SLC35F5, SLC39A9, SLC4A1, SLC66A2, SLC6A5, SLC7A6, SLC9A2, SLITRK2, SLITRK5, SLMAP, SMAD4, SMG1, SMG7, SNIP1, SNPH, SNX12, SNX25, SOCS7, SON, SORCS1, SOS1, SOWAHC, SOX11, SP4, SPATS2, SPCS3, SPIN4, SPNS2, SPPL3, SPRED1, SPRR2E, SPSB3, SPTLC3, SRGAP3, SRI, SRP72, SRSF1, SSTR3, SSX2IP, ST8SIA5, STAG2, STAMBP, STARD7, STAT5B, STEAP2, STIM1, STK10, STK35, STK38, STK39, STMN4, STOX1, STXBP5, SUDS3, SUFU, SYNPO, SYT11, TAB2, TANC2, TBC1D30, TBKBP1, TBX5, TCHP, TCP1, TDRD1, TEAD1, TEF, TENM3, TENT4B, TESMIN, TEX261, TFAP2A, TFCP2L1, TGFB2, THAP2, THOC7, TLCD4, TLL2, TLN2, TM4SF1, TM9SF3, TMBIM6, TMEM121B, TMEM126B, TMEM161B, TMEM178B, TMEM229B, TMEM254, TMEM39A, TMEM41B, TMEM50B, TMLHE, TMOD2, TMTC3, TNFSF4, TNPO1, TOR1AIP1, TP53INP2, TP53TG3, TP53TG3B, TP53TG3D, TP63, TPP1, TPRG1, TRA2A, TRAF3IP2, TRAM2, TRAPPC6B, TRIAP1, TRIM22, TRIM29, TRIM35, TRIM55, TRIM66, TRIM8, TRMT9B, TSC22D2, TSEN15, TSHZ2, TSLIG1, TSLIG2, TSLIG3B, TSPAN14, TSPAN6, TTC1, TTC14, TTLL5, TXNDC12, U2SURP, UBE2QL1, UBIAD1, UBN2, UBQLN3, UNC5B, UNC5C, UNC5D, UPP2, USB1, USH1C, USP37, USP46, USP49, VAMP2, VANGL2, VAV1, VEGFC, VIPAS39, VIRMA, VNN1, VOPP1, VPS33B, VPS37A, VPS50, VSIG10, VWA5A, WASF2, WDFY3, WDR19, WDR36, WDR48, WDR89, WWP1, XPO7, XPR1, XYLB, YAF2, YES1, YIPF3, YLPM1, YTHDF1, YWHAG, YWHAZ, ZBTB34, ZBTB41, ZBTB42, ZBTB6, ZC2HC1A, ZC3H4, ZDHHC15, ZDHHC3, ZDHHC5, ZFHX3, ZFP36L1, ZFP36L2, ZFYVE26, ZMAT3, ZMYND8, ZNF280B, ZNF280C, ZNF318, ZNF33A, ZNF365, ZNF367, ZNF440, ZNF548, ZNF550, ZNF587B, ZNF599, ZNF609, ZNF626, ZNF776, ZNF814, ZPLD1, ZYG11B

Column: 13059_2018_1420_MOESM1_ESM.xlsx-Table_S5-Unnamed_15
Caption: tissue was transplanted into mice as described previously to create patient derived xenografts (PDX) [**1**]  Tables S1-S21. (XLSX 1010 kb)
Genes (9): APC2, ARHGAP45, CCNF, FOXD3, INPP5A, LPL, SGTA, SKI, UPF1

Column: 13059_2018_1420_MOESM1_ESM.xlsx-Table_S5-Unnamed_16
Caption: tissue was transplanted into mice as described previously to create patient derived xenografts (PDX) [**1**]  Tables S1-S21. (XLSX 1010 kb)
Genes (440): ABCB9, ABCC10, ABCC5, ABCG4, ABHD14B, ABT1, ACER2, ACVR1C, ADAMTS15, ADAMTS8, ADRB2, ADRB3, AEN, AFF2, AGBL1, AHCTF1, AKAP6, AMER3, AMOT, AMT, ANKRD46, ANKRD49, AP1S1, APBB3, ARG2, ARHGAP28, ARHGEF15, ARHGEF38, ARPP19, ARRDC4, ASPH, ATG10, ATP8B4, B3GNT7, BACH1, BEGAIN, BIN3, BRWD3, BTBD9, BZW1, BZW2, C19orf47, C2, C8orf58, C9orf40, CADM2, CASP3, CBL, CBX5, CCDC141, CCL7, CCNF, CCNJ, CCPG1, CCR7, CD59, CD86, CDC25A, CDC34, CDIN1, CDKN1A, CELF3, CEMIP2, CEP120, CEP135, CERCAM, CGNL1, CHD4, CHRD, CLASP2, CLDN1, CLDN12, CLDN16, CLP1, COIL, COL1A2, COL24A1, COL3A1, COL4A6, COL5A2, CPA4, CPEB1, CPM, CRTAM, CRY2, CYB561D1, CYP46A1, CYP4F2, DAGLA, DAPK1, DCAF15, DCLRE1B, DCN, DCX, DDI2, DDN, DDX19A, DDX19B, DIP2A, DLGAP4, DLST, DMD, DMRT2, DNA2, DNAJA2, DOK3, DORIP1, DPF2, DPP3, DPP6, DUSP22, DZIP1L, E2F2, E2F5, E2F6, EDEM3, EDN1, EEA1, EEF2K, EIF4G2, ELF4, ELOVL4, ELP1, ENTPD7, ERCC4, ERCC6, ERGIC1, ESPL1, ESR2, FAS, FASLG, FAXC, FBXL12, FGD6, FIGN, FIGNL2, FMO4, FNDC3A, FNIP1, FOXP2, FRAS1, FRMD4B, FRMD5, FZD3, FZD4, GAB2, GALC, GALNT1, GAN, GAS7, GATM, GCNT4, GDF6, GFM2, GFOD2, GGA3, GLRX, GNG5, GNPTAB, GPAT4, GPR26, GREB1, GRPEL2, GSG1L, GXYLT1, HAND1, HDLBP, HIC2, HIF1AN, HIP1, HMGA1, HMGA2, HOOK1, HOXD1, IFI44L, IGDCC3, IGDCC4, IGF1R, IGF2BP1, IGF2BP2, IGF2BP3, IMPG2, INTS2, INTS6L, IQCB1, IRS2, ITGB3, KATNBL1, KCTD17, KCTD21, KIAA0930, KLF9, KLHDC8B, KLHL13, KLHL23, KLHL31, KLK10, KMT2D, LAMP2, LBR, LGR4, LIMD2, LIMK2, LIN28B, LIPH, LIPT2, LMX1A, LRATD2, LRIG2, LRIG3, LSM11, MAB21L3, MAP3K1, MAP4K3, MAP4K4, MAPK6, MAPK8, MARS2, MASP1, MBD2, MBTPS2, MC2R, MDFI, MDM4, MED8, MEIS3, MFSD8, MGAT4A, MIB1, MICAL3, MIER1, MIMS1, MLXIP, MMS22L, MTDH, MTRES1, MTUS1, MXD1, MYO1F, NAA30, NAP1L1, NDST2, NEK3, NGF, NHLRC3, NKD1, NME4, NME6, NNT, NOL4L, NOVA1, NPHP3, NR6A1, NRARP, NRAS, NXT2, NYNRIN, ODF2L, OGG1, OPA3, OSBPL3, PAG1, PALD1, PAPPA, PARD6B, PARM1, PARP16, PARS2, PBX1, PBX3, PCGF3, PDP2, PDPR, PEX11B, PGRMC1, PIGA, PITPNM3, PKP1, PLA2G15, PLA2G3, PLAGL2, PLD3, PLEKHA8, PLEKHG6, PLPP5, PLPP6, PLXNC1, PLXND1, PNKD, POLL, PPP1R15B, PRKAA2, PRMT2IP, PRPF38B, PRRX1, PRSS22, PRTG, PXT1, RAB11FIP4, RAB3GAP2, RAD18, RALB, RANBP2, RASGRP1, RBMS2, RDH10, RDX, RFX5, RFX6, RGS16, RICTOR, RIMOC1, RIOK3, RMI2, RNF20, RNF5, RNMT, RPUSD2, RPUSD3, RRM2, RSPO2, RUFY3, SCD, SCN11A, SCN4B, SCN8A, SDR42E1, SEMA3F, SEMA4C, SEMA4F, SERF2, SERPINB9, SESTD1, SIGLEC14, SKIL, SLAMF6, SLC10A7, SLC11A2, SLC17A9, SLC20A1, SLC25A12, SLC25A18, SLC25A24, SLC25A27, SLC25A32, SLC25A40, SLC2A12, SLC52A3, SLC5A6, SLC5A9, SLC60A1, SLC6A1, SLF2, SMAP2, SMARCAD1, SMARCC1, SMC1A, SMCR8, SMIM3, SNAI3, SNX16, SNX30, SOCS1, SOWAHA, SOX13, SPATA2, SPRING1, SPRYD4, SPRYD7, SREBF2, STAG3, STAT2, STIMATE, STK40, STX3, SUB1, SYNPO2L, TAF9B, TARBP2, TBC1D13, TBKBP1, TEPSIN, TET3, TGFBR1, TGFBR3, THAP9, THRSP, TIA1, TMED5, TMEM121B, TMEM167A, TMOD2, TMPPE, TMPRSS2, TNFRSF1B, TOR1AIP2, TRIM41, TRIM67, TRIM71, TSC1, TSEN34, TSPAN18, TTLL4, TUBB, TXNDC8, UBXN2B, UHRF2, ULK2, USP12, USP24, USP32, USP38, UTRN, VCF1, VIRMA, VSIG4, WDR37, XKR8, YOD1, ZBP1, ZBTB39, ZBTB5, ZBTB8B, ZC3H3, ZCCHC3, ZFYVE26, ZNF10, ZNF273, ZNF275, ZNF318, ZNF322, ZNF362, ZNF512B, ZNF516, ZNF566, ZNF583, ZNF644, ZNF710, ZNF879, ZSWIM5

Column: 13059_2018_1420_MOESM1_ESM.xlsx-Table_S5-Unnamed_17
Caption: tissue was transplanted into mice as described previously to create patient derived xenografts (PDX) [**1**]  Tables S1-S21. (XLSX 1010 kb)
Genes (142): ACKR4, ACOX1, ACTG1, AGO4, ALDH1A2, AMMECR1L, ANK2, ANK3, APOD, AQP9, AVPR1A, BTG1, CAGE1, CAMKK2, CAMKV, CAPN2, CAPRIN1, CASZ1, CBLB, CCND2, CD48, CDK6, CDK8, CFL2, CHRAC1, CLDN16, CNOT6, CNOT9, CNTN1, COG6, COQ2, CPNE1, CREB3L2, CYRIA, DAB2, DCLK1, DCLRE1C, DDX3X, DYNLT3, DZIP3, EBF3, ELMOD1, EPB41L4B, EPHB1, ERLIN2, ETV5, FBXL17, GPD2, GPR85, GRPEL2, HECW1, HOPX, ID4, IRAK1BP1, JAK2, KCNJ10, KDM5A, KDM6B, KIAA1217, KITLG, KLHL15, KRT77, LEF1, LMAN1, LYRM9, MAF, MIER1, MIER3, MMGT1, MYEF2, MYO6, NAGA, NAIP, NFATC3, NGLY1, NIPAL2, NLRP9, NOTCH2, NSMCE3, OLFM4, PABPC4L, PAK5, PCDH19, PCSK6, PDE6C, PDP2, PEX19, PFKFB2, PHF8, POLD3, PPP1R12A, PPP2R2A, PREPL, PTGFR, PTPRD, RAB10, RBM11, REEP1, RNLS, RORA, RTL6, SEC22B, SEMA3D, SEMA6A, SETDB1, SFMBT1, SHISA2, SIN3A, SLC39A8, SLC5A8, SNRNP40, SNX14, SNX4, SPRY4, SRSF6, STAMBP, STK17B, STRIP2, SYF2, TCEAL4, TMEM230, TMEM245, TNFSF10, TOPORS, TOX4, TRIM4, UBE2Q1, UBE2W, UBQLN2, USP25, VAMP7, VANGL1, VASH1, WDR82, YPEL5, YY1, ZBTB44, ZFAND3, ZFHX4, ZHX1, ZNF624, ZXDC

Column: 13059_2018_1420_MOESM1_ESM.xlsx-Table_S5-Unnamed_18
Caption: tissue was transplanted into mice as described previously to create patient derived xenografts (PDX) [**1**]  Tables S1-S21. (XLSX 1010 kb)
Genes (468): ABCB9, ABCC5, ABHD15, ABL2, ACAP2, ACVR1B, ACVRL1, ADAMTSL1, ADARB1, ADAT1, ADTRP, AFAP1, AGFG2, ALDH6A1, ALPK1, ANGPTL2, ANK2, ANKRD13A, ANKRD13D, ANKRD53, AP3M1, APCDD1, APOA2, AQP1, ARFIP2, ARGFX, ARHGDIA, ARMC9, ARRB1, ARSA, ASCL2, ASPNAT, ATF3, ATF7IP2, ATG16L1, ATPAF1, ATRX, BACE1, BBX, BICDL1, BMP8B, BMPR2, BSN, C11orf71, C18orf54, C20orf202, C22orf23, C6orf89, CACNA1I, CACNA2D4, CACYBP, CAMK1D, CAMK1G, CAMSAP2, CAPRIN1, CBFA2T2, CBLL1, CC2D1B, CCN5, CD300LB, CD320, CD84, CDC25A, CDC40, CDC42EP2, CDK6, CECR2, CHPF, CHST6, CKM, CLDN19, CLEC12A, CLEC17A, CLIC5, CLNK, CNBP, CNNM2, CNTN2, COG5, COL5A1, COLQ, COPS7A, CORO2A, CORO7, COX19, CPLX3, CPSF7, CRCP, CREB3L2, CREBZF, CSDC2, CTTNBP2NL, CYB5R3, CYP20A1, CYTH3, DAAM2, DAGLA, DBT, DCAF10, DCAF11, DCAF16, DCAF5, DCDC2B, DCTN5, DCUN1D3, DDX3X, DELE1, DENND2B, DGKG, DIPK1B, DNAJC18, DNAJC5, DNALI1, DOK4, DOT1L, DPY19L2, DRAM2, DRD1, DTX3, E2F2, EEF2KMT, ELK1, ENSA, ENTREP2, EPHA3, EPS8L2, ERC1, ERFE, ERLIN1, ETS1, EXOC5, EXOSC3, FAAP24, FAM107B, FAM114A1, FAM124A, FAM124B, FAM135B, FAM168A, FBN3, FBXL17, FBXL18, FBXO17, FBXO33, FEN1, FGF5, FGFR3, FIGNL2, FLOT2, FLRT2, FLVCR1, FOXN3, FRY, FURIN, FYCO1, GABRB3, GALNTL6, GAMT, GARIN1A, GATD1, GBP4, GIT1, GNA13, GOLPH3, GOLPH3L, GPD1, GPR153, GPR161, GPX7, GRAMD1B, GRAP, GRIK3, GRIPAP1, GTPBP1, HACD2, HAPLN4, HAS3, HBS1L, HDGF, HERC6, HIC2, HIPK1, HPCAL4, HSBP1, HSPA12A, IBA57, IGSF3, IL22RA2, ILDR2, IQSEC3, ITGB1BP1, ITPK1, JAKMIP3, KALRN, KBTBD11, KCNJ11, KCTD13, KCTD20, KCTD21, KDR, KIAA1549L, KIF23, KIF3A, KLHL18, KREMEN1, KRT80, LAX1, LCN10, LETM2, LRCH2, LRP4, LRRC15, LRRC31, LRRC55, LRRC8B, LRTM2, MAB21L3, MAMLD1, MAMSTR, MAN2A1, MAP3K14, MAP3K7CL, MAPK8, MCHR2, MED18, MED19, MEGF8, METTL21A, METTL2A, MGAT5, MIER2, MIXL1, MLEC, MLXIP, MMAA, MMRN2, MNMIP1, MON1B, MPI, MPRIP, MS4A14, MSANTD2, MTCL2, MTMR9, MVB12B, MYADML2, MYD88, NFRKB, NID2, NIPAL3, NLRP12, NMT2, NODAL, NOVA1, NR3C1, NRIP1, NRK, NUDT3, NUDT5, NUMBL, NYAP2, ODAPH, OPRM1, OR51E1, ORC5, OTOR, OVCH2, PABIR3, PADI1, PALM2AKAP2, PALS1, PAPPA, PAQR7, PAX7, PCDH11Y, PDAP1, PDE1A, PDE4C, PDE7B, PDRG1, PDZD11, PDZD2, PDZD7, PEDS1, PGGHG, PHAF1, PHF3, PIGS, PIK3C2A, PIK3R3, PKHD1L1, PLA2G15, PLAC9, PLCL2, PLEK, PLEKHA2, PLEKHO2, PLPP6, PNPLA3, PNPO, PPIL2, PPIP5K1, PPP2R2C, PPP4R3B, PRELID2, PRIMA1, PRPF38B, PRPS2, PRR11, PSMD11, PTAFR, PTCHD4, PTGIS, PTPRB, PTPRJ, QSER1, RAB11FIP5, RAD9A, RASA3, RAVER2, RBMX, RBPMS2, RHO, RIN2, RNF222, RPL15, RRM2B, RRP7A, RSAD2, RSRC2, RUFY2, SAMD8, SART3, SCARA3, SCARB2, SCARF2, SDR16C5, SEC62, SEMA3D, SERBP1, SETD6, SH2D7, SH3BGRL2, SH3RF2, SHISA9, SHPK, SIAH1, SIM2, SKI, SLC12A6, SLC17A4, SLC1A6, SLC22A15, SLC23A2, SLC29A4, SLC2A6, SLC35B4, SLC35E1, SLC38A12, SLC39A14, SLC39A7, SLC45A2, SLC6A2, SLC6A4, SLF2, SLK, SMPD3, SNAI1, SNTN, SOCS5, SORCS1, SOS1, SOX4, SPHK2, SPIB, SPRED1, SPTBN2, SPTLC2, SRRM4, ST3GAL2, ST6GALNAC6, ST8SIA3, STAC2, STC1, STIMATE, STK17A, STK24, STK4, STMN1, STX1A, STX5, SV2B, SZRD1, TAPT1, TET2, TFAP2A, TGFB2, TGFBR2, TIMP3, TIMP4, TINF2, TIPE1, TLE2, TM2D2, TMEM127, TMEM201, TMEM213, TMEM41B, TMOD1, TMPO, TMPRSS13, TMT1A, TMUB2, TNS1, TOM1L2, TOMM40L, TPGS2, TPH1, TPPP3, TRABD2B, TRAPPC10, TRARG1, TRIM9, TSPAN5, TTN, TUBGCP2, TXNRD2, TYW5, UACA, UBE2A, UBE2Q2, ULBP1, UNC5B, UVSSA, VASH2, VHL, VIPAS39, VLDLR, VPS26B, VSTM4, VWA1, WASF2, WBP2, WDR33, WDR55, WIPF3, WWC2, XK, XKR4, XKR5, YPEL1, ZBTB11, ZBTB40, ZBTB47, ZBTB8A, ZC2HC1C, ZC3H7B, ZCWPW2, ZDHHC22, ZDHHC23, ZDHHC9, ZFP3, ZFR2, ZHX3, ZNF543, ZNF595, ZNF717, ZNF865

Column: 13059_2018_1420_MOESM1_ESM.xlsx-Table_S5-Unnamed_19
Caption: tissue was transplanted into mice as described previously to create patient derived xenografts (PDX) [**1**]  Tables S1-S21. (XLSX 1010 kb)
Genes (49): ABCC5, APOL1, BMP8A, CD24, CD274, CHMP3, CNBP, COQ7, CPNE4, FKBP9, GLB1L3, HUS1, INAVA, KIF18B, LIX1L, LRRC47, LYZ, MARK4, MEF2C, MRPL44, NAA50, NIBAN1, NUFIP2, PAN3, PANX2, PCDHB11, PGAM1, PGAM4, POLR2J2, POLR2J3, RNF103-CHMP3, RNF115, SDCBP, SHMT1, SLC11A2, SLC25A32, SLC35A3, SNX15, SNX27, SYT15, TMEM215, TRAFD1, UPK3BL1, USP10, XPNPEP3, ZC3H7B, ZNF816-ZNF321P, ZNF850, ZSWIM7

Column: 13059_2018_1420_MOESM1_ESM.xlsx-Table_S5-Unnamed_20
Caption: tissue was transplanted into mice as described previously to create patient derived xenografts (PDX) [**1**]  Tables S1-S21. (XLSX 1010 kb)
Genes (24): ADCY6, C14orf119, CLN5, DAB2IP, DCLK1, DMTF1, HNMT, KCTD12, LOC102724250, MEIS2, NAV2, NBPF1, NBPF14, NBPF15, NBPF19, NBPF20, NBPF9, NETO1, NWD1, RTCB, SLITRK5, TIPE1, TTLL11, ZNF766

Column: 13059_2018_1420_MOESM1_ESM.xlsx-Table_S5-Unnamed_21
Caption: tissue was transplanted into mice as described previously to create patient derived xenografts (PDX) [**1**]  Tables S1-S21. (XLSX 1010 kb)
Genes (46): AP3D1, APOBEC3F, ASAP1, BBC3, BCL11B, CCN4, CCND1, CCND2, CDON, CREBL2, CYB561, DHCR24, DNAAF11, EMC6, GREM2, HS6ST2, IRF2BP2, JARID2, KIF1C, KLHL26, MPRIP, MTCH2, NKX2-1, PABIR1, POLR3A, PTK7, PTPN12, RAB11FIP3, RAB6B, RALGAPB, RICTOR, RPA4, SLC2A4, SMARCA1, SMIM43, SPTAN1, TERF2IP, TNPO1, USP2, VEZF1, WEE2, WWP2, ZNF217, ZNF282, ZNF423, ZNRF2

Column: 13059_2018_1420_MOESM1_ESM.xlsx-Table_S8-Table_S8_Motifs_enriched_at_5mC_5hmC_and_5fC_5caC_sites_red_font_motif_with_CG_blue_font_motif_without_CG_ordered_alphabetically
Caption: tissue was transplanted into mice as described previously to create patient derived xenografts (PDX) [**1**]  Tables S1-S21. (XLSX 1010 kb)
Genes (32): DMBX1, FOSL2, GLI2, GSC, GSC2, ISL2, MEF2B, MEF2D, MEIS3, MGA, NFKB1, NFKB2, NKX3-2, NR2F1, OTX1, OTX2, PITX1, RARG, RHOXF1, SP3, SP4, SP8, SREBF2, TBX1, TBX15, TBX2, TBX4, TBX5, TFE3, TFEB, TFEC, USF1

Column: 13059_2018_1420_MOESM1_ESM.xlsx-Table_S8-Unnamed_1
Caption: tissue was transplanted into mice as described previously to create patient derived xenografts (PDX) [**1**]  Tables S1-S21. (XLSX 1010 kb)
Genes (30): E2F2, E2F3, E2F6, GCM1, GLI2, GMEB2, HEY2, MAFG, MAFK, MEF2A, MEF2B, MEF2D, MLX, NFKB1, NFKB2, NHLH1, NR2F1, NR2F6, RFX4, SP2, SP3, SP8, SREBF2, TFAP2A, TFAP2B, TFAP2C, TFE3, USF1, ZBTB7A, ZNF524

Column: 13059_2018_1420_MOESM1_ESM.xlsx-Table_S10-Unnamed_1
Caption: tissue was transplanted into mice as described previously to create patient derived xenografts (PDX) [**1**]  Tables S1-S21. (XLSX 1010 kb)
Genes (36): ARFGAP3, ATP10B, BAIAP2, C11orf24, CARD9, CCDC57, CDH4, CHURC1, CHURC1-FNTB, COL27A1, DNLZ, FNTB, GNAS, GPSM1, GPX2, KCNQ2, LMTK1, MAX, MCAT, MMP2, MTMR6, NFATC1, PACSIN2, PREX1, PRKCZ, PVALEF, QTGAL, RAB15, SCAP, SLX9, TBCD, TLE6, TMEM18, TOM1L2, VEGFA, ZNF750

Column: 13059_2018_1420_MOESM1_ESM.xlsx-Table_S10-Unnamed_2
Caption: tissue was transplanted into mice as described previously to create patient derived xenografts (PDX) [**1**]  Tables S1-S21. (XLSX 1010 kb)
Genes (194): ABHD8, ACSF3, ADM2, ADM5, ADRA1A, AGPAT3, AHRR, AJAP1, ALDH1A3, ALKAL2, ANO4, ANO8, AP2A2, ARMCX5, ARPC1A, ARPC1B, ARX, ATG4B, ATP2A1, ATP5MF, ATP5MF-PTCD1, BRINP1, BTN1A1, BUD31, C17orf107, C1QTNF1, CACNG5, CALN1, CARD8, CCDC17, CCDC183, CCDC43, CCDC57, CCDC92, CD19, CDHR2, CELF4, CFLAR, CHRNE, CKMT2, CNNM2, CPSF4, D2HGDH, DDA1, DDX28, DHX8, DIPK1B, DLEU7, DLX6, DMRT3, DNAH10, DPEP2, DUS2, E2F6, ECT2L, EPB41L3, ESRP2, ETV4, FOXD3, FOXE1, FZD2, GABRA4, GABRB1, GAD1, GAD2, GALNT17, GFRA1, GPRASP1, GPRASP2, GPRIN1, GREM1, GRIN2A, GRIN2D, HDAC4, HTRA4, ITGA9, KCNG3, KIF26A, LEFTY1, LRRC40, LRRC7, LRRK1, LRRN4CL, MADCAM1, MAFB, MEX3B, MINK1, MMP9, MRPL34, MTNR1B, N4BP3, NABP2, NDST3, NFATC3, NFIC, NHS, NINJ1, NKX2-1, NKX2-2, NODAL, NPY, NRTN, NT5C2, PABPC5, PCBP3, PCDHA1, PCDHA10, PCDHA11, PCDHA12, PCDHA13, PCDHA2, PCDHA3, PCDHA4, PCDHA5, PCDHA6, PCDHA7, PCDHA8, PCDHA9, PCDHAC1, PCDHAC2, PDAP1, PDCD6, PDE1C, PDE9A, PGLS, PHACTR1, PLIN2, POU3F3, PPP1CB, PPP6R2, PRMT1, PRMT2, PSTPIP2, PTCD1, PTPRN2, PYCR2, RAB11FIP1, RABEP2, RABL6, RANBP17, RASA3, RASAL3, RASGRF2, RCC2, REPS1, RIPPLY3, ROR2, RPL37, RPP25, RPTOR, SBF1, SCAMP5, SGCD, SHANK3, SLC12A5, SLC27A1, SLC29A4, SLC32A1, SLC8A2, SLCO5A1, SNCA, SNTG2, SOWAHC, SOX1, SOX14, SPDYA, ST8SIA3, STMND1, SVIL, TBC1D7, TBC1D9, TCF20, TENT5B, TFAP2B, THAP4, TMEM141, TNRC18, TPGS1, TRH, TRMT61B, UBE2K, UHRF1, USP44, VAX1, XRCC6, YEATS2, ZAR1, ZNF114, ZNF143, ZNF160, ZNF664, ZNF846, ZNRF4, ZSWIM9

Column: 13059_2018_1420_MOESM1_ESM.xlsx-Table_S10-Unnamed_3
Caption: tissue was transplanted into mice as described previously to create patient derived xenografts (PDX) [**1**]  Tables S1-S21. (XLSX 1010 kb)
Genes (653): AATF, ABCA3, ABHD15, ABHD16B, ABRACL, ACAP3, ACOT9, ACOX1, ACTG1, ACVR1B, ADAMTS9, ADARB1, ADSL, AGER, AGPAT3, AHRR, AIP, AK1, AKAP7, AKTIP, ALG12, ANKFY1, ANKMY2, ANKRD13B, ANKRD53, ANKRD54, ANTKMT, ANXA2, ANXA9, AP1B1, AP1S1, APC2, APLP2, ARID3A, ARSA, ARSG, ASAP1, ATG16L2, ATG2B, ATL2, ATOSB, ATP13A1, ATP5PD, ATP6V1B1, ATPAF1, ATPAF2, ATXN1, AUNIP, AUTS2, B3GALT4, B3GALT5, B9D1, BACE1, BAG5, BAIAP2, BBS1, BCAR1, BCOR, BICRA, BRAT1, BRWD1, BSG, BTBD2, BTG2, C14orf180, C15orf62, C18orf32, C19orf12, C19orf25, C19orf44, C1QBP, C2orf15, C3orf80, CABIN1, CABLES2, CACNA1B, CALM2, CALR3, CAMK2D, CAPN15, CAPS, CARD9, CBX6, CCDC106, CCDC175, CCDC183, CCDC40, CCDC78, CCPG1, CD99L2, CDC14B, CDCA3, CDH4, CDK11A, CDK3, CENPV, CEP15, CEP164, CFAP184, CHADL, CHD1L, CHERP, CHPF, CHTOP, CIAO3, CIB1, CIMAP1B, CIMAP1D, CIP2A, CLEC18C, CLIP3, CMIP, CNDP2, CNOT6L, CNPY3, COA8, COL6A1, COLQ, COMMD5, CORO6, COX6A1, COX8A, CPLX1, CPNE5, CRBN, CRELD2, CTNS, CTU1, CTU2, CTXN1, CYB561A3, CYB5D2, CYBRD1, CYRIB, DAGLA, DCAF4L1, DDB1, DDIT4, DECR2, DENND2B, DEPDC1B, DGKA, DHRS1, DHRS7, DHX33, DICER1, DKK3, DLC1, DMTF1, DNAAF2, DNAAF4, DNAJC17, DNAL4, DNASE1L2, DNLZ, DPP3, DSCAML1, DTD1, DYNC2I2, E4F1, EAF1, ECH1, EEF1B2, EEF2, EFCAB14, EFCAB5, EGR1, EHD2, EHMT1, EIF3L, EIF5, EIF5B, ELF1, EML3, ENO2, ENTR1, EP400, EPB41L5, ERG28, ESRRB, ETHE1, ETV7, EVPL, EXTL3, EZH2, FADS1, FADS2, FAHD1, FAM20A, FAM228A, FAM228B, FBXW5, FCHSD2, FEN1, FGD2, FLII, FLRT1, FLVCR2, FLYWCH1, FMO5, FN3K, FRS3, FSCN1, FTCD, FXYD2, FXYD6, FXYD6-FXYD2, FZD5, FZR1, G6PD, GADD45B, GADD45G, GATC, GCC2, GDPGP1, GET1, GFUS, GGH, GIPR, GIT1, GJA9, GLRX5, GLYR1, GNB3, GNG7, GNPTG, GPCPD1, GPR107, GPR135, GPRC5B, GPSM1, GPT, GPX4, GRHL3, GRIN3B, GSKIP, GSTP1, GSTZ1, GTF2F1, GTF2IRD1, GTF3A, GTPBP1, H1-10, H2AC11, H4C8, HABP4, HAGH, HAGHL, HCN2, HDAC4, HDHD5, HDLBP, HIP1, HLA-C, HMG20B, HNRNPL, HROB, HSPB6, ID4, IFI30, IFNK, IFT140, IFT43, IFT80, IKBKG, IL12RB1, IL20RB, INHA, INPP5E, INTS1, INTS11, INTS3, IPO7, IQCK, IQUB, IREB2, ITGAL, IZUMO4, JADE2, JKAMP, JOSD1, KCMF1, KCNQ2, KCTD2, KCTD20, KLC1, KLF16, KNOP1, KTN1, L3HYPDH, L3MBTL2, LACTB, LAPTM5, LCA5L, LENG8, LENG9, LEO1, LIPT1, LLGL1, LMNB2, LMTK1, LRCOL1, LRRC1, LRRC23, LRRC47, LSG1, LSM14B, LSP1, LYG1, LYG2, MACROD1, MAFB, MAGI1, MAPK1, MAPK6, MAPK7, MAST3, MBD2, MCFD2, MEA1, MED26, MEFV, MEIOB, METTL6, MFAP4, MFSD12, MGAT4B, MGRN1, MIER2, MITD1, MOB3A, MOB3B, MPC1, MRPL30, MRPS31, MRPS6, MRTFA, MTA1, MTFR1L, MTIF3, MX1, MYCBP, MYH11, MYH9, MYRF, NAA35, NADK, NAGK, NARF, NCK1, NCOR1, NCOR2, NDE1, NDUFB10, NDUFS1, NDUFV3, NETO2, NEURL1, NFYC, NHLRC4, NINJ1, NIPAL3, NME4, NOMO1, NOTCH1, NOXO1, NPAS3, NPLOC4, NQO2, NSRP1, NTAN1, NUP88, OBSL1, OTOS, OTUB1, OVCH1, PANK2, PARD3B, PARP11, PASK, PCDH9, PCM1, PDCD6, PDP1, PDPR, PDS5A, PDXDC1, PEG3, PELI3, PEX10, PFDN6, PFN4, PGAP6, PGLS, PGPEP1, PHACTR4, PHF20, PHF23, PHLPP1, PIERCE2, PIEZO1, PIGB, PIGL, PIGQ, PIK3R2, PIP5K1A, PIP5KL1, PITPNB, PLCXD1, PLEKHH2, PLS3, PODXL2, POLR1D, POMT2, PPHLN1, PPP1R16A, PPP1R7, PPP2R5C, PPP2R5D, PPP3CC, PREX1, PRICKLE1, PRICKLE4, PRKAR1A, PRKCA, PRKCZ, PRM1, PRM2, PRM3, PRPF8, PSMA7, PSMB3, PTBP1, PTPRG, PTPRN2, PTTG2, PURG, PUSL1, PVALEF, PXDN, PXT1, QRFP, RAB27A, RABEP1, RABGGTA, RABL6, RAMACL, RAN, RBBP8NL, RBL2, RBM33, RER1, RERE, REV1, RGL2, RGS3, RHBDL2, RILPL1, RMI2, RNASET2, RNF126, RNF130, RNF214, RNF5, RNH1, ROBO1, ROM1, RPAIN, RPL17, RPL17-C18orf32, RPL27A, RPL37A, RPL8, RPN1, RPS27L, RPS6KA2, RRBP1, RRN3, RUFY1, S100A1, S100A13, S100PBP, SALL3, SBNO2, SCAMP1, SCO2, SDF4, SEMA4C, SEMA6D, SESTD1, SETD1A, SF3B2, SGSM3, SH2B3, SH3PXD2A, SHC2, SHPK, SIK1, SIPA1L3, SIRPA, SLBP, SLC15A3, SLC16A6, SLC17A5, SLC1A4, SLC25A39, SLC25A6, SLC27A1, SLC29A4, SLC35E1, SLC35E2B, SLC44A3, SLC5A3, SMARCAL1, SMC4, SMIM7, SMYD2, SNRNP35, SOCS1, SORBS1, SORBS3, SOX1, SPSB2, SPTAN1, SQSTM1, SRGAP1, SRRM1, SSH2, ST6GALNAC6, STPG1, STPG4, SUN2, TADA2B, TBC1D1, TBC1D14, TBC1D2, TBC1D9B, TBCA, TBL3, TEKTIP1, TELO2, TEN1, TEX22, TEX261, TEX38, TEX44, TGDS, TGFB3, THAP8, THRAP3, TIAM1, TIMM13, TIMM44, TIMP2, TLCD3A, TMEM109, TMEM132A, TMEM138, TMEM141, TMEM179, TMEM198, TMEM204, TMEM209, TMEM243, TMEM258, TMEM259, TMEM44, TMEM52, TMOD3, TMPRSS9, TMUB1, TNP2, TNPO1, TNRC18, TOMM6, TP53I13, TP53I3, TPD52L2, TPI1, TPM1, TRAF2, TRAPPC12, TRIAP1, TRIM36, TRIM59, TRNAU1AP, TRNT1, TRPV1, TSGA10, TSPAN10, TTC19, TTC28, TTC7A, TTLL5, TTYH3, TUBGCP3, TXNDC9, TYMP, TYW1B, UBE3C, UBN1, UBR1, UIMC1, UMODL1, UNKL, USP31, USP48, USP49, VMAC, VPS35L, VPS36, VPS53, WBP4, WDR46, WDR81, WDR90, WIPI1, WIPI2, XPNPEP1, XRCC3, YARS1, ZC3H12C, ZC3H7B, ZCRB1, ZDHHC24, ZER1, ZFAND2B, ZFYVE19, ZIC5, ZIM2, ZMYM2, ZNF135, ZNF224, ZNF225, ZNF250, ZNF256, ZNF470, ZNF575, ZNF580, ZNF581, ZNF584, ZNF623, ZNF682, ZNF69, ZNF7, ZNF747, ZNF764, ZNF768, ZNF800, ZNF875, ZSCAN18, ZSWIM7, ZZEF1
